Paper: PMC9635206
Source: Rummagene, which extracts columns of genes from supplementary tables. Genes are given as human symbols even where the study used another organism, and not in the table's order.

Column: 12967_2022_3697_MOESM1_ESM.docx-1-Gene
Caption: Supplementary Material 1
Genes (10): ABCG8, APOB, APOE, CELSR2, LDLR, MYLIP, NYNRIN, PCSK9, SLC22A1, ST3GAL4
